Paper: PMC11519805
Gene lists read by software from the paper's tables and supplementary files (Rummagene). Names were converted to human gene symbols, whatever the organism studied; row order is not kept.

Column: thnov14p6726.nxml-Table_1-SIRT
Genes (7): SIRT1, SIRT2, SIRT3, SIRT4, SIRT5, SIRT6, SIRT7

Column: thnov14p6726.nxml-Table_4-Cancer_type
Genes (26): ALDH1A1, CDK2, CDKN2A, DNMT3B, E2F1, GATA4, GLDC, GLS, GLUD1, HYCC1, LDHB, MCU, MST1, NOTCH1, PCK1, PKM, PYCR1, RIF1, S100A10, SHMT2, SLC22A7, SLC25A5, SLC2A3, STAT3, TP53, USP39
